Paper: PMC10643767
Gene lists read by software from the paper's tables and supplementary files (Rummagene). Names were converted to human gene symbols, whatever the organism studied; row order is not kept.

Column: 11357_2023_878_MOESM2_ESM.xlsx-Table_S4_ClocksAgeEstimators-SYMBOL
Caption: data from n = 2398 tissue samples from 37 different primate species (Supplementary Table **S1**)  Supplementary file2 (XLSX 7485 KB)
Genes (1172): AATF ABCG8 ACBD6 ACHE ACIN1 ACSL6 ACSS3 ACTG2 ACTN1 ACVR2A ACVRL1 ADAM11 ADAMTS14 ADAMTS16 ADAMTS2 ADAMTS6 ADAMTSL5 ADD1 ADD3 ADGRB1 ADGRB2 ADGRB3 ADGRG1 ADGRG2 ADGRL3 ADRB1 ADSL AGAP1 AGO1 AHDC1 AHNAK AKTIP ALDH1A2 AMBRA1 AMER2 AMER3 AMPD1 ANAPC10 ANAPC16 ANAPC5 ANK1 ANKH ANKHD1-EIF4EBP3 ANKS1A ANO4 ANP32A ANXA1 AP1G1 AP3B1 APBA1 APLP2 ARAP3 ARF6 ARFIP2 ARHGAP22 ARHGAP23 ARHGEF1 ARHGEF12 ARHGEF6 ARID1A ARID2 ARID5B ARK2C ARL4C ARX ASCC2 ASCL1 ASIC4 ASL ATF7 ATG9A ATL2 ATOH8 ATP11A ATP13A1 ATXN2 ATXN2L ATXN7L2 AUTS2 AXIN2 AZIN1 B3GALT6 BAALC BAHCC1 BAMBI BARHL2 BAZ2A BAZ2B BBC3 BCAR3 BCL11A BCL11B BCL2 BCL6 BCOR BDNF BEND7 BHLHE41 BIN1 BMX BNC2 BOLA2 BPIFB6 BRD2 BRPF1 BRSK1 BRSK2 BTBD3 BTBD9 BTRC BUD13 C11orf87 C12orf42 C16orf78 C19orf81 C1D C6orf15 CA13 CABIN1 CABP7 CACHD1 CACNA1B CACNA1C CACNA1E CACNA1G CACNA2D1 CACNA2D2 CACNA2D3 CADM1 CADPS2 CALB1 CALB2 CALCOCO1 CAMK2N1 CAMKMT CAMSAP3 CAMTA1 CARF CASD1 CASZ1 CAV1 CAVIN1 CBL CBLN1 CBX8 CCDC39 CCL27 CCND2 CD34 CDC42BPA CDH23 CDH6 CDH7 CDH8 CDIN1 CDK12 CDK13 CDK19 CDK6 CELF1 CELF2 CELF4 CELF6 CELSR2 CFAP20 CHD3 CHD4 CHD6 CHPF2 CHST11 CHTOP CIB2 CIC CIDEB CIDEC CIROZ CIRSR CLASRP CLK1 CLK2 CLK3 CLPB CLTA CLTB CLYBL CMTR1 CNOT1 CNOT6L CNPPD1 CNTLN COL4A1 COL4A5 COL5A2 COL8A1 COLEC10 CREB5 CREBBP CREBRF CRH CRTC2 CSNK1D CSNK2A1 CSNK2B CTBP2 CTDSP2 CTIF CTNNA2 CTNNA3 CUX2 CXXC4 CXXC5 CYFIP1 CYFIP2 CYLD CYP26A1 CYP26B1 CYP2J2 DAGLA DAZAP1 DAZAP2 DBX1 DCLK1 DCUN1D1 DDX1 DDX17 DDX27 DDX3X DELE1 DENND1A DERA DHRS3 DHX30 DIAPH3 DLG2 DLG4 DLGAP4 DLL4 DLX1 DMBX1 DMD DMRTA2 DMTF1 DNM3 DOCK3 DPF3 DPP8 DPYD DPYSL3 DUOX1 DVL3 DYNC1I2 DYNLL2 DYRK1A DYRK1B E2F3 EBF1 EBF3 EDARADD EDN2 EEF1E1 EFNA1 EFNA3 EFNA5 EFNB1 EGLN1 EGLN3 EGR3 EHBP1 EHD4 EIF3D EIF4G3 ELAVL2 ELAVL4 ELK3 EN1 EN2 EPC1 EPHA4 EPHX3 EPN3 ERC2 ERCC1 ERG ERI3 ESRRG ETAA1 ETNK1 ETS1 EVA1C EVI5L EVX1 EVX2 EWSR1 EXOSC9 EXT1 EYA1 F5 FAM181B FAM204A FAM216B FAM227B FAM241B FAM3C FAM78B FBXO33 FBXW12 FECH FEZF2 FGF14 FGF17 FGF18 FGF5 FGF8 FGF9 FGFR1 FHIP1B FHL1 FHL2 FHOD3 FIGN FILIP1 FLI1 FLNC FMO3 FNBP1L FNDC3B FOSL2 FOXA1 FOXB1 FOXC1 FOXD2 FOXD3 FOXG1 FOXN3 FOXP1 FOXP2 FOXP4 FOXQ1 FRMPD4 FST FTO GABPB1 GABRA1 GABRA4 GALM GALNT16 GALR1 GASK1A GATA3 GATA4 GBX2 GDF6 GFI1 GKN2 GLI3 GLO1 GLRA1 GNB2 GPATCH2 GPATCH8 GPHN GPR101 GPR157 GPR26 GPR6 GPR88 GRB14 GREM1 GRHL3 GRIA1 GRIA2 GRIA3 GRIA4 GRIN1 GRIN2B GRIN3A GRWD1 GSE1 GSK3B GSX1 GTF2A1 GTF2E2 GTPBP2 HAAO HAND1 HAND2 HAT1 HCRTR1 HDAC4 HDAC7 HDAC8 HDAC9 HECTD1 HECTD4 HELT HEPHL1 HES1 HES7 HGF HIF1AN HIPK1 HIVEP2 HMG20B HMX3 HNF1B HNRNPAB HNRNPC HOXA10 HOXA11 HOXA13 HOXA7 HOXB4 HOXB5 HOXB8 HOXB9 HOXC10 HOXC4 HOXC9 HOXD10 HOXD11 HOXD12 HOXD3 HOXD8 HPCAL1 HRK HS2ST1 HS3ST4 HS6ST3 HSPA2 ID4 IER5L IFNGR1 IFT80 IGF2BP2 IHH IKZF1 IKZF2 IL1RAP IL1RAPL1 IL20RB IL6ST ILDR2 ILK INPP5E INSIG2 INSM1 INSM2 INSR IPO8 IQGAP1 IQSEC1 IRGC IRX4 IRX5 ISG15 ISL1 ISL2 ISLR ISX ITPR1 JADE1 JARID2 JPH3 KALRN KANK4 KANSL1 KAT5 KAT6A KAT6B KCNA1 KCNA3 KCNC4 KCNH4 KCNH8 KCNIP4 KCNJ4 KCNJ6 KCNK5 KCNMA1 KCNMB3 KCNU1 KCTD1 KCTD12 KCTD15 KDM2A KDM2B KDM3B KDM5A KDM6A KIAA0825 KICS2 KIF15 KIF23 KIF26B KIF5C KIZ KLF12 KLF14 KLF3 KLF4 KLF7 KLF9 KLHL14 KLHL24 KLHL29 KLHL35 KMT2A KMT2C KMT2D KPNA3 KPNA4 KY LAG3 LASP1 LBX1 LCOR LHFPL4 LHX1 LHX2 LHX4 LHX5 LINGO1 LMAN1 LMO1 LMO3 LMO4 LMX1B LRAT LRMDA LRP1 LRP4 LRP8 LRRC8A LRRTM4 LTBP3 MACF1 MACROH2A1 MAD1L1 MAF MAFA MAFF MAGI1 MAML2 MAML3 MAP2K5 MAP4K4 MAPKAP1 MAPRE2 MAPRE3 MARK2 MAST4 MATR3 MAX MBD6 MBIP MBNL2 MBOAT2 MBTD1 ME3 MECOM MED12 MED12L MED13 MEF2C MEF2D MEIS1 MEIS2 MEST METTL3 MEX3C MGA MGMT MID2 MIDN MIPOL1 MITF MKI67 MKLN1 MLF2 MLLT3 MNT MOSMO MPPED2 MRM1 MRTO4 MSANTD1 MSANTD2 MSI2 MSX1 MTCL3 MTOR MVB12B MYC MYCL MYOZ1 MYOZ2 MYT1L MZT1 NAA25 NABP2 NALF1 NALF2 NCDN NCOA2 NCOR1 NCR2 NDP NEB NECTIN1 NEUROD1 NEUROD6 NEUROG2 NEUROG3 NEXN NFAT5 NFE2L2 NFE2L3 NFIA NFIB NFIX NHLH2 NHLRC1 NHS NIPBL NKAIN2 NKIRAS2 NKPD1 NKX2-2 NKX2-3 NKX6-1 NKX6-3 NLRP8 NOG NOL4 NOL4L NOP56 NOVA1 NOX3 NPAS3 NPDC1 NPTN NR1D1 NR2C2 NR2E1 NR2F1 NR2F2 NR2F6 NR3C2 NR4A2 NR5A2 NRBP1 NRG2 NRIP1 NRN1 NRP2 NRXN1 NRXN3 NSFL1C NSG2 NSMCE2 NTM NTNG2 NTRK3 NUF2 NUFIP2 NXPH1 ODF2 OGA OLFM1 ONECUT1 ONECUT2 OPCML OR5V1 OSBPL10 OTP OTUD7A OTX1 OTX2 PABPC1 PABPC4 PABPC4L PACRG PAK3 PALD1 PALM2AKAP2 PAM PAPPA PARD3B PARP6 PAWR PAX2 PAX5 PAX6 PAX7 PAX9 PBX1 PBX3 PCBP1 PCDH17 PCDH19 PCDH8 PCDH9 PCDHB1 PCDHB14 PCF11 PDCD6IP PDE10A PDE1C PDE3A PDE4C PDGFRA PDIK1L PDK4 PDLIM7 PDZRN3 PEBP4 PEG10 PELI1 PELI2 PER1 PEX14 PGRMC2 PHACTR2 PHACTR3 PHC2 PHEX PHF12 PHF19 PHF21A PHOX2B PI15 PIAS1 PICALM PIPOX PITX2 PJA1 PKDCC PKHD1 PKN1 PKNOX2 PLAG1 PLEKHA6 PLEKHG1 PMP22 PODXL POLA1 POLG POLL POLR3B POMC POU2F1 POU3F1 POU3F2 POU3F4 POU4F2 POU4F3 POU6F2 PPARGC1A PPIE PPM1G PPM1H PPM1L PPP1R12A PPP1R1B PPP1R3F PPP2R2A PPP2R2B PPP2R5B PPP4R3A PRDM10 PRDM12 PRDM13 PRDM16 PRDM6 PRDM8 PRKAA2 PRKCE PRKG1 PRMT5 PROK2 PROX1 PRPF3 PRRC1 PRRC2A PRRC2C PRRX1 PSD PSMD7 PTBP2 PTCH1 PTCHD1 PTCHD4 PTF1A PUM2 PURG PWWP2A QTMAN R3HCC1L R3HDM1 RAB11A RAB14 RABAC1 RAI1 RALGAPA1 RALGPS1 RALYL RANBP17 RAP1GAP RAP2C RARB RASSF4 RBFOX1 RBFOX2 RBM10 RBM14-RBM4 RBM19 RBM26 RBM5 RBMX RBPMS RC3H2 RCOR1 RCOR2 REPIN1 RERE RET RFC3 RFX1 RFX3 RFX7 RGP1 RGS12 RHBDF1 RHOBTB1 RHOH RIMS1 RIPPLY3 RND2 RNF214 RNF220 RNFT2 RNGTT ROBO1 ROCK1 RORA RORB RPA2 RPN2 RPS6KC1 RRAGC RREB1 RRS1 RSBN1 RSPO3 RSRC1 RTL1 RUNX1 RUNX1T1 SACK1D SALL1 SALL3 SAMD8 SAMD9 SATB1 SCAP SCARA3 SCG3 SCGN SCMH1 SCN11A SCN5A SCRT2 SDK2 SEC23B SELP SEMA5B SEPTIN4 SEPTIN8 SERBP1 SERP2 SESN2 SETD3 SETD5 SEZ6 SF1 SF3B1 SGIP1 SGMS1 SHANK2 SHISAL2B SHOX2 SHTN1 SIM1 SINHCAF SIX1 SIX2 SIX3 SIX4 SKAP1 SKAP2 SKOR2 SLC12A5 SLC15A5 SLC23A2 SLC25A12 SLC25A21 SLC25A33 SLC2A1 SLC30A1 SLC30A7 SLC35B3 SLC39A3 SLC4A10 SLC6A17 SLC6A5 SLC6A8 SLC7A11 SLCO3A1 SLF2 SLITRK1 SLITRK2 SLTM SMAD2 SMAD3 SMAD6 SMARCA2 SMARCA4 SMARCC2 SMARCE1 SMG6 SMG7 SNED1 SNRNP70 SNRPB2 SNX1 SNX24 SOCS3 SON SORCS1 SORL1 SOX1 SOX12 SOX14 SOX5 SOX6 SOX7 SOX9 SP1 SP3 SP4 SP6 SP7 SP9 SPATA17 SPEG SPG11 SPRED1 SPRED2 SPRED3 SPTB SPTBN1 SRGAP1 SRSF11 SRSF2 SRXN1 SS18 SST SSTR1 ST3GAL1 ST8SIA3 STARD10 STEAP2 STIM1 STK4 STXBP5 STXBP5L SUPT20HL2 SVEP1 SYNCRIP SYT7 SYT9 TAB2 TAF3 TANC2 TAOK1 TBC1D32 TBCA TBR1 TBX2 TBX21 TBX3 TCERG1 TCF4 TCF7 TCF7L2 TEAD1 TENM2 TENT4B TET1 TET3 TEX264 TFAP2A TFAP2B TFAP2D TFEC THOC2 THRA THTPA TIA1 TJP1 TLE1 TLE3 TLN2 TLX1 TLX3 TMC1 TMCO5A TMEM114 TMEM121B TMEM158 TMEM17 TMEM178B TMEM198 TMEM229B TMEM33 TMEM63B TMTC2 TNIK TNK2 TNPO1 TNPO2 TNR TNRC18 TNRC6A TNRC6B TOE1 TOX TP53 TPBGL TPRG1 TRABD2B TRAPPC14 TRIB2 TRIM67 TRIM8 TRIM9 TRIP10 TRPS1 TRRAP TSC22D2 TSHZ1 TSHZ3 TTBK2 TTC39C TUBA1A TULP1 TUSC1 TWIST1 UBAC1 UBAP2L UBE2E1 UBE2G1 UBE2H UBE2Z UBL3 UBR2 UBR3 UBR4 UBR5 UBTF UCP1 UNCX UNK UNKL UQCC5 URI1 USF2 USH1G USP10 USP19 USP2 USP35 USP37 USP4 USP49 USP5 USP54 UTY VAX1 VCAN VCL VEGFA VEZT VGF VLDLR VPS13B VPS52 VRK1 VSIG8 VSNL1 VSTM2L VSX2 VTI1A VWC2 VWC2L WAC WAPL WASF2 WDFY3 WDPCP WDR7 WNT11 WNT3 WNT4 WNT5A WT1 WWOX XBP1 XKRX XPO1 XPR1 XYLT1 YAE1 YAP1 YWHAZ ZBTB1 ZBTB10 ZBTB16 ZBTB18 ZBTB20 ZBTB44 ZBTB7B ZC3H14 ZC3H3 ZC3H6 ZCCHC3 ZDHHC17 ZEB1 ZEB2 ZFHX3 ZFHX4 ZFPM2 ZFTA ZFX ZHX2 ZIC1 ZIC2 ZIC3 ZIC5 ZMYM2 ZMYND8 ZNF236 ZNF267 ZNF292 ZNF326 ZNF365 ZNF423 ZNF451 ZNF462 ZNF507 ZNF521 ZNF536 ZNF608 ZNF618 ZNF703 ZNF771 ZNF800 ZNF804B ZNF827 ZRANB1 ZSWIM6 ZSWIM8

Column: 11357_2023_878_MOESM2_ESM.xlsx-Table_S4_ClocksAgeEstimators-ENSEMBL
Caption: data from n = 2398 tissue samples from 37 different primate species (Supplementary Table **S1**)  Supplementary file2 (XLSX 7485 KB)
Genes (1170): AATF ABCG8 ACBD6 ACHE ACIN1 ACSL6 ACSS3 ACTG2 ACTN1 ACVR2A ACVRL1 ADAM11 ADAMTS14 ADAMTS16 ADAMTS2 ADAMTS6 ADAMTSL5 ADD1 ADD3 ADGRB1 ADGRB2 ADGRB3 ADGRG1 ADGRG2 ADGRL3 ADRB1 ADSL AGAP1 AGO1 AHDC1 AHNAK AKTIP ALDH1A2 AMBRA1 AMER2 AMER3 AMPD1 ANAPC10 ANAPC16 ANAPC5 ANK1 ANKH ANKHD1-EIF4EBP3 ANKS1A ANO4 ANP32A ANXA1 AP1G1 AP3B1 APBA1 APLP2 ARAP3 ARF6 ARFIP2 ARHGAP22 ARHGAP23 ARHGEF1 ARHGEF12 ARHGEF6 ARID1A ARID2 ARID5B ARK2C ARL4C ARX ASCC2 ASCL1 ASIC4 ASL ATF7 ATG9A ATL2 ATOH8 ATP11A ATP13A1 ATXN2 ATXN2L ATXN7L2 AUTS2 AXIN2 AZIN1 B3GALT6 BAALC BAHCC1 BAMBI BARHL2 BAZ2A BAZ2B BBC3 BCAR3 BCL11A BCL11B BCL2 BCL6 BCOR BDNF BEND7 BHLHE41 BIN1 BMX BNC2 BOLA2 BPIFB6 BRD2 BRPF1 BRSK1 BRSK2 BTBD3 BTBD9 BTRC BUD13 C11orf87 C12orf42 C16orf78 C19orf81 C1D C6orf15 CA13 CABIN1 CABP7 CACHD1 CACNA1B CACNA1C CACNA1E CACNA1G CACNA2D1 CACNA2D2 CACNA2D3 CADM1 CADPS2 CALB1 CALB2 CALCOCO1 CAMK2N1 CAMKMT CAMSAP3 CAMTA1 CARF CASD1 CASZ1 CAV1 CAVIN1 CBL CBLN1 CBX8 CCDC39 CCL27 CCND2 CD34 CDC42BPA CDH23 CDH6 CDH7 CDH8 CDIN1 CDK12 CDK13 CDK19 CDK6 CELF1 CELF2 CELF4 CELF6 CELSR2 CFAP20 CHD3 CHD4 CHD6 CHPF2 CHST11 CHTOP CIB2 CIC CIDEB CIDEC CIROZ CIRSR CLASRP CLK1 CLK2 CLK3 CLPB CLTA CLTB CLYBL CMTR1 CNOT1 CNOT6L CNPPD1 CNTLN COL4A1 COL4A5 COL5A2 COL8A1 COLEC10 CREB5 CREBBP CREBRF CRH CRTC2 CSNK1D CSNK2A1 CSNK2B CTBP2 CTDSP2 CTIF CTNNA2 CTNNA3 CUX2 CXXC4 CXXC5 CYFIP1 CYFIP2 CYLD CYP26A1 CYP26B1 CYP2J2 DAGLA DAZAP1 DAZAP2 DBX1 DCLK1 DCUN1D1 DDX1 DDX17 DDX27 DDX3X DELE1 DENND1A DERA DHRS3 DHX30 DIAPH3 DLG2 DLG4 DLGAP4 DLL4 DLX1 DMBX1 DMD DMRTA2 DMTF1 DNM3 DOCK3 DPF3 DPP8 DPYD DPYSL3 DUOX1 DVL3 DYNC1I2 DYNLL2 DYRK1A DYRK1B E2F3 EBF1 EBF3 EDARADD EDN2 EEF1E1 EFNA1 EFNA3 EFNA5 EFNB1 EGLN1 EGLN3 EGR3 EHBP1 EHD4 EIF3D EIF4G3 ELAVL2 ELAVL4 ELK3 EN1 EN2 EPC1 EPHA4 EPHX3 EPN3 ERC2 ERCC1 ERG ERI3 ESRRG ETAA1 ETNK1 ETS1 EVA1C EVI5L EVX1 EVX2 EWSR1 EXOSC9 EXT1 EYA1 F5 FAM181B FAM204A FAM216B FAM227B FAM241B FAM3C FAM78B FBXO33 FBXW12 FECH FEZF2 FGF14 FGF17 FGF18 FGF5 FGF8 FGF9 FGFR1 FHIP1B FHL1 FHL2 FHOD3 FIGN FILIP1 FLI1 FLNC FMO3 FNBP1L FNDC3B FOSL2 FOXA1 FOXB1 FOXC1 FOXD2 FOXD3 FOXG1 FOXN3 FOXP1 FOXP2 FOXP4 FOXQ1 FRMPD4 FST FTO GABPB1 GABRA1 GABRA4 GALM GALNT16 GALR1 GASK1A GATA3 GATA4 GBX2 GDF6 GFI1 GKN2 GLI3 GLO1 GLRA1 GNB2 GPATCH2 GPATCH8 GPHN GPR101 GPR157 GPR26 GPR6 GPR88 GRB14 GREM1 GRHL3 GRIA1 GRIA2 GRIA3 GRIA4 GRIN1 GRIN2B GRIN3A GRWD1 GSE1 GSK3B GSX1 GTF2A1 GTF2E2 GTPBP2 HAAO HAND1 HAND2 HAT1 HCRTR1 HDAC4 HDAC7 HDAC8 HDAC9 HECTD1 HECTD4 HELT HEPHL1 HES1 HES7 HGF HIF1AN HIPK1 HIVEP2 HMG20B HMX3 HNF1B HNRNPAB HNRNPC HOXA10 HOXA11 HOXA13 HOXA7 HOXB4 HOXB5 HOXB8 HOXB9 HOXC10 HOXC4 HOXC9 HOXD10 HOXD11 HOXD12 HOXD3 HOXD8 HPCAL1 HRK HS2ST1 HS3ST4 HS6ST3 HSPA2 ID4 IER5L IFNGR1 IFT80 IGF2BP2 IHH IKZF1 IKZF2 IL1RAP IL1RAPL1 IL20RB IL6ST ILDR2 ILK INPP5E INSIG2 INSM1 INSM2 INSR IPO8 IQGAP1 IQSEC1 IRGC IRX4 IRX5 ISG15 ISL1 ISL2 ISLR ISX ITPR1 JADE1 JARID2 JPH3 KALRN KANK4 KANSL1 KAT5 KAT6A KAT6B KCNA1 KCNA3 KCNC4 KCNH4 KCNH8 KCNIP4 KCNJ4 KCNJ6 KCNK5 KCNMA1 KCNMB3 KCNU1 KCTD1 KCTD12 KCTD15 KDM2A KDM2B KDM3B KDM5A KDM6A KIAA0825 KICS2 KIF15 KIF23 KIF26B KIF5C KIZ KLF12 KLF14 KLF3 KLF4 KLF7 KLF9 KLHL14 KLHL24 KLHL29 KLHL35 KMT2A KMT2C KMT2D KPNA3 KPNA4 KY LAG3 LASP1 LBX1 LCOR LHFPL4 LHX1 LHX2 LHX4 LHX5 LINGO1 LMAN1 LMO1 LMO3 LMO4 LMX1B LRAT LRMDA LRP1 LRP4 LRP8 LRRC8A LRRTM4 LTBP3 MACF1 MACROH2A1 MAD1L1 MAF MAFA MAFF MAGI1 MAML2 MAML3 MAP2K5 MAP4K4 MAPKAP1 MAPRE2 MAPRE3 MARK2 MAST4 MATR3 MAX MBD6 MBIP MBNL2 MBOAT2 MBTD1 ME3 MECOM MED12 MED12L MED13 MEF2C MEF2D MEIS1 MEIS2 MEST METTL3 MEX3C MGA MGMT MID2 MIDN MIPOL1 MITF MKI67 MKLN1 MLF2 MLLT3 MNT MOSMO MPPED2 MRM1 MRTO4 MSANTD1 MSANTD2 MSI2 MSX1 MTOR MVB12B MYC MYCL MYOZ1 MYOZ2 MYT1L MZT1 NAA25 NABP2 NALF1 NALF2 NCDN NCOA2 NCOR1 NCR2 NDP NEB NECTIN1 NEUROD1 NEUROD6 NEUROG2 NEUROG3 NEXN NFAT5 NFE2L2 NFE2L3 NFIA NFIB NFIX NHLH2 NHLRC1 NHS NIPBL NKAIN2 NKIRAS2 NKPD1 NKX2-2 NKX2-3 NKX6-1 NKX6-3 NLRP8 NOG NOL4 NOL4L NOP56 NOVA1 NOX3 NPAS3 NPDC1 NPTN NR1D1 NR2C2 NR2E1 NR2F1 NR2F2 NR2F6 NR3C2 NR4A2 NR5A2 NRBP1 NRG2 NRIP1 NRN1 NRP2 NRXN1 NRXN3 NSFL1C NSG2 NSMCE2 NTM NTNG2 NTRK3 NUF2 NUFIP2 NXPH1 ODF2 OGA OLFM1 ONECUT1 ONECUT2 OPCML OR5V1 OSBPL10 OTP OTUD7A OTX1 OTX2 PABPC1 PABPC4 PABPC4L PACRG PAK3 PALD1 PALM2AKAP2 PAM PAPPA PARD3B PARP6 PAWR PAX2 PAX5 PAX6 PAX7 PAX9 PBX1 PBX3 PCBP1 PCDH17 PCDH19 PCDH8 PCDH9 PCDHB1 PCDHB14 PCF11 PDCD6IP PDE10A PDE1C PDE3A PDE4C PDGFRA PDIK1L PDK4 PDLIM7 PDZRN3 PEBP4 PEG10 PELI1 PELI2 PER1 PEX14 PGRMC2 PHACTR2 PHACTR3 PHC2 PHEX PHF12 PHF19 PHF21A PHOX2B PI15 PIAS1 PICALM PIPOX PITX2 PJA1 PKDCC PKHD1 PKN1 PKNOX2 PLAG1 PLEKHA6 PLEKHG1 PMP22 PODXL POLA1 POLG POLL POLR3B POMC POU2F1 POU3F1 POU3F2 POU3F4 POU4F2 POU4F3 POU6F2 PPARGC1A PPIE PPM1G PPM1H PPM1L PPP1R12A PPP1R1B PPP1R3F PPP2R2A PPP2R2B PPP2R5B PPP4R3A PRDM10 PRDM12 PRDM13 PRDM16 PRDM6 PRDM8 PRKAA2 PRKCE PRKG1 PRMT5 PROK2 PROX1 PRPF3 PRRC1 PRRC2A PRRC2C PRRX1 PSD PSMD7 PTBP2 PTCH1 PTCHD1 PTCHD4 PTF1A PUM2 PURG PWWP2A QTMAN R3HCC1L R3HDM1 RAB11A RAB14 RABAC1 RAI1 RALGAPA1 RALGPS1 RALYL RANBP17 RAP1GAP RAP2C RARB RASSF4 RBFOX1 RBFOX2 RBM10 RBM14-RBM4 RBM19 RBM26 RBM5 RBMX RBPMS RC3H2 RCOR1 RCOR2 REPIN1 RERE RET RFC3 RFX1 RFX3 RFX7 RGP1 RGS12 RHBDF1 RHOBTB1 RHOH RIMS1 RIPPLY3 RND2 RNF214 RNF220 RNFT2 RNGTT ROBO1 ROCK1 RORA RORB RPA2 RPN2 RPS6KC1 RRAGC RREB1 RRS1 RSBN1 RSPO3 RSRC1 RTL1 RUNX1 RUNX1T1 SACK1D SALL1 SALL3 SAMD8 SAMD9 SATB1 SCAP SCARA3 SCG3 SCGN SCMH1 SCN11A SCN5A SCRT2 SDK2 SEC23B SELP SEMA5B SEPTIN4 SEPTIN8 SERBP1 SERP2 SESN2 SETD3 SETD5 SEZ6 SF1 SF3B1 SGIP1 SGMS1 SHANK2 SHISAL2B SHOX2 SHTN1 SIM1 SINHCAF SIX1 SIX2 SIX3 SIX4 SKAP1 SKAP2 SKOR2 SLC12A5 SLC15A5 SLC23A2 SLC25A12 SLC25A21 SLC25A33 SLC2A1 SLC30A1 SLC30A7 SLC35B3 SLC39A3 SLC4A10 SLC6A17 SLC6A5 SLC6A8 SLC7A11 SLCO3A1 SLF2 SLITRK1 SLITRK2 SLTM SMAD2 SMAD3 SMAD6 SMARCA2 SMARCA4 SMARCC2 SMARCE1 SMG6 SMG7 SNED1 SNRNP70 SNRPB2 SNX1 SNX24 SOCS3 SON SORCS1 SORL1 SOX1 SOX12 SOX14 SOX5 SOX6 SOX7 SOX9 SP1 SP3 SP4 SP6 SP7 SP9 SPATA17 SPEG SPG11 SPRED1 SPRED2 SPRED3 SPTB SPTBN1 SRGAP1 SRSF11 SRSF2 SRXN1 SS18 SST SSTR1 ST3GAL1 ST8SIA3 STARD10 STEAP2 STIM1 STK4 STXBP5 STXBP5L SVEP1 SYNCRIP SYT7 SYT9 TAB2 TAF3 TANC2 TAOK1 TBC1D32 TBCA TBR1 TBX2 TBX21 TBX3 TCERG1 TCF4 TCF7 TCF7L2 TEAD1 TENM2 TENT4B TET1 TET3 TEX264 TFAP2A TFAP2B TFAP2D TFEC THOC2 THRA THTPA TIA1 TJP1 TLE1 TLE3 TLN2 TLX1 TLX3 TMC1 TMCO5A TMEM114 TMEM121B TMEM158 TMEM17 TMEM178B TMEM198 TMEM229B TMEM33 TMEM63B TMTC2 TNIK TNK2 TNPO1 TNPO2 TNR TNRC18 TNRC6A TNRC6B TOE1 TOX TP53 TPBGL TPRG1 TRABD2B TRAPPC14 TRIB2 TRIM67 TRIM8 TRIM9 TRIP10 TRPS1 TRRAP TSC22D2 TSHZ1 TSHZ3 TTBK2 TTC39C TUBA1A TULP1 TUSC1 TWIST1 UBAC1 UBAP2L UBE2E1 UBE2G1 UBE2H UBE2Z UBL3 UBR2 UBR3 UBR4 UBR5 UBTF UCP1 UNCX UNK UNKL UQCC5 URI1 USF2 USH1G USP10 USP19 USP2 USP35 USP37 USP4 USP49 USP5 USP54 UTY VAX1 VCAN VCL VEGFA VEZT VGF VLDLR VPS13B VPS52 VRK1 VSIG8 VSNL1 VSTM2L VSX2 VTI1A VWC2 VWC2L WAC WAPL WASF2 WDFY3 WDPCP WDR7 WNT11 WNT3 WNT4 WNT5A WT1 WWOX XBP1 XKRX XPO1 XPR1 XYLT1 YAE1 YAP1 YWHAZ ZBTB1 ZBTB10 ZBTB16 ZBTB18 ZBTB20 ZBTB44 ZBTB7B ZC3H14 ZC3H3 ZC3H6 ZCCHC3 ZDHHC17 ZEB1 ZEB2 ZFHX3 ZFHX4 ZFPM2 ZFTA ZFX ZHX2 ZIC1 ZIC2 ZIC3 ZIC5 ZMYM2 ZMYND8 ZNF236 ZNF267 ZNF292 ZNF326 ZNF365 ZNF423 ZNF451 ZNF462 ZNF507 ZNF521 ZNF536 ZNF608 ZNF618 ZNF703 ZNF771 ZNF800 ZNF804B ZNF827 ZRANB1 ZSWIM6 ZSWIM8

Column: 11357_2023_878_MOESM2_ESM.xlsx-Table_S5_EWAS_age_primates-SYMBOL
Caption: data from n = 2398 tissue samples from 37 different primate species (Supplementary Table **S1**)  Supplementary file2 (XLSX 7485 KB)
Genes (1819): AATF ABCA2 ABCC5 ABHD14B ABI2 ACACA ACIN1 ACTN1 ACTN4 ACTRT2 ACVR2A ADAMTS6 ADAMTSL1 ADGRB2 ADGRB3 ADGRL2 ADGRL3 ADGRV1 ADRA1B ADRB1 AGAP1 AGAP3 AGBL4 AGO1 AHCYL1 AHDC1 AHSA1 AJAP1 AKAP6 AKAP8L AKT3 ALDH1A2 ALG3 ALOX5 ALPK1 AMBRA1 AMER2 AMER3 ANAPC16 ANGPT1 ANK1 ANK2 ANKFN1 ANKH ANKRD44 ANKRD52 ANKS1A ANKS1B ANTXR2 ANXA1 AOPEP AP1G1 AP3B1 APBB1 APC APH1A APOL1 APOL6 APPBP2 AQP6 ARAP3 ARB2A ARFGEF2 ARFGEF3 ARGLU1 ARHGAP12 ARHGAP15 ARHGAP21 ARHGAP22 ARHGAP23 ARHGAP31 ARHGAP36 ARHGAP5 ARHGEF1 ARID1A ARID1B ARID3C ARID5B ARIH1 ARIH2 ARK2C ARL14EP ARL15 ARL3 ARL4C ARPC2 ARRDC3 ARX ASB8 ASCC2 ASCL1 ASF1A ASH1L ASIC4 ASL ASPA ASS1 ASTN2 ASXL3 ATF7 ATF7IP ATG13 ATG2B ATG4C ATL2 ATOH8 ATOSB ATP1A2 ATP2B1 ATP5MC2 ATP5MC3 ATP6V0A1 ATP6V1B1 ATXN2 ATXN2L ATXN7L1 ATXN7L3 AUTS2 AXIN2 AZIN1 AZIN2 B3GALT6 BACE1 BACH2 BAG6 BAHCC1 BARHL1 BARHL2 BARX1 BAZ2B BBX BCAS3 BCL11A BCL2L1 BCL6 BCL9L BCLAF1 BCO1 BCOR BDNF BDP1 BEND7 BHLHE40 BHLHE41 BICRA BLCAP BNC2 BNIP3 BOLA2 BPTF BRD1 BRD10 BRD2 BRD4 BRD7 BRD8 BRINP1 BRPF3 BSN BTBD3 BTF3 BTRC BUB3 BUD13 C16orf78 C1D C1QL1 C1QL3 C1QL4 C2CD5 C6orf62 CA10 CAAP1 CABP7 CACNA1C CACNA1E CACNA1G CACNA1I CACNA1S CACNA2D1 CACNA2D2 CADM1 CADM2 CADPS CALB1 CALCOCO1 CALD1 CAMK2A CAMK2G CAMKMT CAMKV CAMTA1 CAND1 CARNMT1 CASZ1 CAV1 CBFA2T2 CBFA2T3 CBLN1 CBX5 CBX6 CBX8 CC2D2A CCAR1 CCDC102B CCDC171 CCDC178 CCDC188 CCDC25 CCDC39 CCDC85A CCDC9B CCND2 CCNE1 CCNH CCNL1 CCNT2 CDC73 CDH13 CDH2 CDH22 CDH23 CDH7 CDH8 CDIN1 CDK5R1 CDK5R2 CDK6 CDK8 CDKAL1 CDKN2C CDKN3 CDON CDX2 CELF1 CELF2 CELF4 CELF5 CELF6 CELSR2 CEP112 CEP41 CERKL CHAMP1 CHD1 CHD2 CHD3 CHD4 CHD5 CHD6 CHD7 CHD8 CHD9 CHERP CHMP4B CHST1 CHTOP CIROZ CITED2 CLCN3 CLCN6 CLIC5 CLINT1 CLK1 CLK2 CLK3 CLK4 CLPB CLSTN3 CLTA CLTC CMC1 CMIP CNNM2 CNOT1 CNOT3 CNOT9 CNP CNTFR CNTLN COG7 COL16A1 COL27A1 COL4A2 COL7A1 CORO1A COXFA4 CPEB2 CPEB4 CRADD CREB5 CREBBP CREBRF CREBZF CRTAC1 CRY2 CRYZ CSDE1 CSMD3 CSNK1D CSNK2B CSTF3 CTBP2 CTDSP1 CTIF CTNNA1 CTNNA2 CTNNA3 CTNNB1 CTNNBL1 CTNND2 CTR9 CUEDC2 CUX1 CUX2 CXXC4 CXXC5 CYP26B1 CYP7B1 CYRIA DAB1 DACH1 DARS1 DBH DBX1 DCAF5 DCAKD DCC DCDC1 DCHS1 DCLK1 DCLK2 DDHD2 DDX17 DDX3X DDX5 DENND1A DGKB DGKI DHRS3 DHX15 DHX30 DHX9 DIAPH3 DICER1 DIPK2A DLG1 DLG2 DLG4 DLGAP3 DLL4 DLX1 DLX2 DLX5 DLX6 DMAC1 DMBX1 DMD DMRTA2 DMTF1 DNAAF10 DNAH1 DNAH2 DNAJA4 DNAJB4 DNAJC14 DNAJC22 DNER DOCK3 DPP4 DPP8 DPYD DRAP1 DRGX DSCAML1 DSG3 DST DTNA DUSP1 DUSP10 DUSP14 DUSP16 DUSP4 DUSP6 DUSP7 DYNC1I2 DYNLL2 DYRK1A DYRK1B DYRK2 DYSF EBF1 EBF3 ECE2 EDC4 EDN2 EDNRA EEF1A2 EFNA1 EFNA5 EGLN1 EGR3 EHBP1 EHD3 EHD4 EHMT2 EIF4A2 EIF4G1 EIF4G2 EIF5A ELAVL2 ELAVL4 ELF2 ELFN2 ELK3 ELP4 EMSY EN1 EN2 ENTPD4 EPB41L4B EPHA3 EPHA4 EPHA5 EPHA7 EPHB1 EPHB2 EPHX3 EPS15L1 ERBB4 ERC2 ERCC1 ERI3 ESRRA ESRRB ESRRG ESYT1 ETNK1 ETV1 ETV4 EVA1C EVI5L EVX1 EVX2 EWSR1 EXOC5 EXOC6B EXOC7 EZH2 F5 FAF1 FAM120A FAM13B FAM161A FAM169A FAM180A FAM181A FAM181B FAM204A FAM217A FAM219A FAM222A FAM222B FAM78B FAT3 FAXC FBLN1 FBXL14 FBXL17 FBXL4 FBXL5 FBXO32 FBXO33 FBXO38 FBXO45 FBXW11 FBXW4 FBXW8 FECH FEV FEZF1 FEZF2 FGF12 FGF18 FGF6 FGF8 FGFR2 FHL2 FIGN FKBP5 FLOT2 FLRT2 FLT1 FMC1-LUC7L2 FMN1 FNBP4 FNDC3B FOSL2 FOXA1 FOXA2 FOXB1 FOXC1 FOXD2 FOXD3 FOXG1 FOXN2 FOXN3 FOXP1 FOXP2 FOXP3 FOXP4 FOXQ1 FPGT-TNNI3K FRS2 FRYL FST FTO FXR1 FZD1 FZD3 FZD5 FZD7 FZD8 FZD9 G2E3 G3BP2 GABPB1 GABRB2 GALC GALK1 GALNT13 GALNT14 GALNT5 GALR1 GARRE1 GATA2 GATA3 GATA4 GATAD2B GBA3 GBE1 GBF1 GBX1 GBX2 GCC1 GCG GDF5 GDF6 GDNF GFI1 GGCX GGNBP2 GHSR GIGYF1 GJC1 GLDC GLI3 GLRA1 GLS2 GLYR1 GMPPB GNA13 GNAI2 GNAO1 GNGT1 GPAT3 GPATCH2 GPATCH2L GPATCH8 GPR12 GPR137 GPR137C GPR142 GPR162 GPR173 GPR62 GPR84 GPR88 GPRIN3 GRB14 GREB1L GREM1 GREM2 GRIA2 GRIA3 GRIA4 GRID2 GRIK2 GRIN1 GRIN3A GRK6 GRM4 GRM7 GSC GSDMC GSE1 GSX1 GTF2F2 GTF2IRD1 GTPBP2 HAND1 HAND2 HAO1 HAPLN1 HAPSTR1 HAT1 HBP1 HCN1 HDAC11 HDAC4 HDAC7 HDAC9 HEATR5A HECTD1 HECTD4 HES1 HHEX HIBADH HIF1A HIF1AN HIPK1 HIPK3 HIVEP1 HIVEP2 HM13 HMGA2 HMGXB3 HMX3 HNF1A HNF4G HNRNPA1 HNRNPA3 HNRNPAB HNRNPC HNRNPK HNRNPL HNRNPLL HNRNPU HOXA10 HOXA11 HOXA13 HOXA2 HOXA4 HOXA7 HOXB3 HOXB5 HOXB6 HOXB8 HOXB9 HOXC10 HOXC11 HOXC4 HOXC9 HOXD10 HOXD11 HOXD12 HOXD4 HOXD8 HOXD9 HPCAL4 HPSE2 HS2ST1 HS3ST5 HS6ST3 HSF4 HSPA2 HSPA9 HTATIP2 HTR1B HTR2A HTR6 HUWE1 ID4 IDH3A IDH3B IFNGR1 IFT80 IGDCC3 IGF2BP1 IGF2BP2 IGF2BP3 IGSF9B IHH IKZF1 IKZF4 IL18BP IL20RB ILF3 ILK ING1 ING4 INO80 INO80D INPP5A INSC INSIG2 INSM2 INTS6 INVS IPO5 IPO8 IQCH IQCJ-SCHIP1 IQSEC2 IQSEC3 IRF1 IRF2BP2 IRF2BPL IRX1 IRX2 IRX3 IRX5 ISL1 ISL2 ITPR1 ITPR3 JADE1 JADE2 JAM3 JARID2 JAZF1 JMJD1C JMJD6 JPH1 JUND KALRN KANSL1 KAT6B KAZN KCNA1 KCNA2 KCNA3 KCNB2 KCNC1 KCNC2 KCNC4 KCNF1 KCNG3 KCNH1 KCNH4 KCNH5 KCNIP1 KCNIP4 KCNJ3 KCNJ4 KCNMA1 KCNN2 KCNQ1 KCNS1 KCNU1 KCTD1 KCTD12 KCTD15 KCTD16 KDM2A KDM3B KDM5A KDM5C KDM7A KIAA0825 KICS2 KIF15 KIF1B KIF21A KIF2A KIF3C KIF5A KIF5C KIRREL1 KIRREL3 KIZ KLF12 KLF14 KLF3 KLF4 KLF5 KLF9 KLHL14 KLHL21 KLHL24 KLHL29 KMT2A KMT2D KMT2E KPNA1 LAG3 LAMC1 LARP1 LATS1 LBX1 LCORL LDAH LDB1 LDB2 LDB3 LEF1 LGR5 LHFPL3 LHFPL4 LHX1 LHX2 LHX5 LHX6 LHX9 LIMCH1 LIN28A LIN28B LINGO1 LMBR1L LMO1 LMO3 LMO4 LMOD1 LMX1B LNPK LPP LRBA LRFN3 LRFN5 LRMDA LRP1 LRP12 LRP1B LRP4 LRP5 LRP6 LRPPRC LRRC49 LRRC4C LRRC7 LRRC8A LRRN3 LRRTM4 LRTM2 LSAMP LSM1 LTBP1 LTBP3 LUC7L LUC7L3 LURAP1L MAB21L2 MACF1 MACROD1 MACROD2 MADD MAF MAFA MAFB MAFF MAGEF1 MAGI1 MAML2 MAML3 MAMLD1 MAN2A2 MAP2 MAP2K5 MAP2K6 MAP3K12 MAP3K20 MAP3K3 MAP3K5 MAP7D1 MAPK4 MAPK9 MAPKAP1 MAPRE3 MARCHF6 MAST3 MAT2A MAT2B MATR3 MAZ MBD2 MBD5 MBNL1 MBNL2 MBP MBTD1 MCHR2 MDGA2 ME3 MECOM MECP2 MED10 MED13 MED13L MED24 MEF2C MEF2D MEGF11 MEIS1 MEIS2 METAP1 METAP1D METTL9 MFN1 MGMT MGP MIB1 MICALL2 MIDEAS MIDN MINK1 MIOS MIPOL1 MKI67 MKLN1 MKRN2 MLLT3 MLLT6 MMP2 MN1 MNT MON1A MPDZ MPPED2 MPRIP MRPL30 MRPS9 MRTO4 MSH2 MSI1 MSI2 MSL1 MSL2 MSRB3 MSTN MSX1 MSX2 MTCH2 MTCL3 MTDH MTF1 MTMR3 MTMR4 MTOR MVB12B MXI1 MYBPC1 MYC MYCN MYF6 MYL6 MYL6B MYO18A MYO5A MYO9A MYOF MYOG MYOT MZT1 NAA25 NAA30 NABP1 NAGA NAV1 NBEA NBPF20 NCAM1 NCAPG2 NCKAP1 NCOA2 NCOA5 NDFIP2 NDRG4 NDUFC1 NEB NEFM NEGR1 NEK6 NEK7 NEUROD1 NEUROD2 NEUROD6 NEUROG2 NEUROG3 NEXN NF1 NFAT5 NFATC3 NFE2L1 NFE2L2 NFIA NFIB NFIC NFIX NFYB NHLH2 NHLRC1 NHS NINL NIPBL NIPSNAP3B NKAIN2 NKD1 NKX2-1 NKX2-2 NKX2-3 NKX2-5 NKX2-8 NKX6-3 NLGN2 NLGN3 NLK NNMT NOG NOL4 NOL4L NOVA1 NOVA2 NPAS1 NPAS3 NPDC1 NPRL3 NPTN NR1D1 NR2E1 NR2F1 NR2F2 NR4A1 NR4A2 NR4A3 NR5A1 NR5A2 NR6A1 NRF1 NRG1 NRG2 NRG3 NRIP1 NRN1 NRXN1 NRXN2 NRXN3 NSD1 NSD3 NTM NTN1 NTNG1 NTNG2 NTRK2 NTRK3 NUAK1 NUF2 NUFIP2 NUP210 NXPH1 OAZ2 ODC1 OGA OGFRL1 OLFM1 OLFML3 OLIG3 ONECUT1 ONECUT2 OR5V1 OSBP OSBPL8 OSGIN2 OSR1 OSR2 OSTM1 OTP OTUD3 OTUD7A OTUD7B OTX1 OTX2 OVOL2 P3H1 PABPC4 PAF1 PAK5 PALM2AKAP2 PARD3B PARG PAX2 PAX3 PAX5 PAX6 PAX7 PAX8 PAX9 PBX1 PBX3 PCBP1 PCBP2 PCCA PCDH1 PCDH17 PCDH18 PCDH7 PCDH9 PCDHB1 PCDHGA1 PCF11 PCGF3 PCGF5 PCIF1 PCMTD1 PCSK5 PDCD1LG2 PDCL PDE11A PDE4C PDE6B PDGFC PDGFRA PDIK1L PDLIM3 PDZD2 PEA15 PEBP4 PELO PENK PER1 PEX14 PEX2 PFN2 PHACTR2 PHC2 PHF12 PHF20L1 PHF21A PHIP PHOSPHO2-KLHL23 PHOX2B PHYHIPL PI4KB PIAS1 PICALM PIM1 PIP4K2B PIPOX PISD PITX2 PJA1 PKHD1 PKIA PKM PKN2 PKNOX2 PKP4 PLA2G15 PLAG1 PLCL1 PLD3 PLEC PLEKHA6 PLEKHG1 PLGRKT PLK1 PLPP4 PLXNA2 PLXNA4 PLXNC1 PMFBP1 PNISR PODXL POGZ POLL POLR2E POLR2M POU2F1 POU2F3 POU3F1 POU3F2 POU3F3 POU4F2 POU4F3 POU6F1 POU6F2 PPFIA2 PPIL6 PPM1A PPM1G PPP1R12A PPP1R15B PPP1R18 PPP1R1B PPP1R3A PPP1R9A PPP2CA PPP2R2A PPP2R5A PPP2R5B PPP3CB PPP3R1 PPP5C PPP6R2 PRDM10 PRDM11 PRDM12 PRDM13 PRDM16 PRDM6 PRKAA2 PRKD1 PRKG1 PRKN PRLHR PROX1 PRPF3 PRPF38B PRPF40B PRPF8 PRPH PRPS1L1 PRRC2A PRRC2C PRRT1 PRRX1 PRSS23 PRUNE2 PSAT1 PSD PSD2 PSD3 PSIP1 PSMC6 PSMD7 PSME3 PTBP2 PTCH1 PTCHD4 PTEN PTF1A PTGER3 PTK2 PTPN6 PTPRD PTPRG PTPRM PTPRN2 PTPRT PTPRU PUF60 PUM1 PUM2 PURA PURG QDPR QTMAN R3HCC1L R3HDM1 R3HDM2 RAB14 RAB3A RAB8A RABAC1 RAD51B RAI1 RALGAPA1 RALGAPA2 RANBP17 RAP1GAP RAPGEF2 RAPGEF4 RAPGEF6 RARA RARB RASAL2 RASGRP2 RASL10A RASSF4 RBBP5 RBFOX1 RBFOX2 RBM12 RBM14-RBM4 RBM15 RBM19 RBM33 RBM39 RBM4 RBM5 RBMS1 RBPMS RCN1 RCOR2 RDH14 REEP2 RELN REPIN1 RET RETREG2 REV3L RFTN2 RFX3 RGL2 RGS3 RGS7 RGS7BP RHBDF1 RHOB RHOBTB1 RHOBTB2 RHOT1 RIC3 RIMBP2 RIMS1 RIMS2 RIN2 RIPOR2 RIPPLY3 RMND5A RND3 RNF10 RNF19A RNF220 RNF38 RNF43 RNGTT ROBO1 ROBO2 ROCK1 RORA RORB RPA2 RPL11 RPS6KA1 RPS6KA5 RPS6KC1 RPS6KL1 RPUSD4 RRAGC RRP15 RSAD2 RSBN1 RSF1 RSRC1 RTN1 RTN3 RTP4 RUFY3 RUNDC3A RUNX1 RUNX1T1 RUNX2 RYBP S1PR3 SALL1 SALL2 SALL3 SALL4 SAMD4A SAMD4B SAMD8 SAMD9 SAP30BP SASH1 SATB1 SATB2 SBF1 SBNO1 SCAF4 SCG3 SCGN SCN1A SCN2A SCN3A SCN8A SCUBE3 SDCCAG8 SEC24C SEC31A SEC31B SELP SEMA3D SEMA3F SEMA6B SEPTIN4 SEPTIN8 SETD1A SETD2 SETD3 SETD5 SEZ6 SF1 SF3B1 SF3B3 SFMBT1 SFPQ SFRP2 SFT2D3 SFXN5 SGCZ SGSM2 SHANK3 SHBG SHISA6 SHOX2 SHTN1 SIAH3 SIM1 SIN3A SINHCAF SIX1 SIX2 SIX3 SKAP2 SKI SKIDA1 SKOR1 SKOR2 SLC12A5 SLC14A2 SLC15A3 SLC15A4 SLC17A6 SLC24A2 SLC25A12 SLC25A36 SLC30A5 SLC32A1 SLC35F3 SLC35F4 SLC38A1 SLC6A17 SLC6A4 SLC6A5 SLC6A9 SLC7A2 SLC9A5 SLF1 SLF2 SLIT1 SLITRK1 SLITRK3 SLITRK5 SMAD2 SMAD3 SMAD4 SMAD5 SMAD6 SMAD7 SMARCA2 SMARCA4 SMARCAD1 SMARCC2 SMG1 SMG6 SMG7 SMIM29 SMPD3 SMUG1 SMURF1 SMYD2 SNAP25 SND1 SNN SNORC SNRNP70 SNX1 SNX10 SNX18 SNX2 SOBP SOD2 SON SORBS1 SORCS1 SORL1 SOX1 SOX11 SOX12 SOX14 SOX21 SOX5 SOX6 SOX7 SOX9 SP1 SP4 SP7 SP8 SP9 SPAG9 SPATA17 SPATA18 SPATA31D1 SPATS1 SPDL1 SPEF1 SPEG SPEN SPIDR SPIRE1 SPOCD1 SPON2 SPOPL SPR SPRED1 SPRED2 SPRED3 SPRING1 SPRY4 SPRYD4 SPTAN1 SPTB SPTBN1 SRCIN1 SRF SRPK2 SRRM1 SRRM2 SRRM3 SRSF1 SRSF11 SRSF12 SRSF4 SRSF5 SRSF7 SRXN1 SS18 SSBP2 SST SSTR1 ST18 ST7 ST8SIA3 STAG3 STARD13 STEAP2 STMN4 STOX2 STRBP STX16 STX5 STX8 STXBP5 STXBP5L STXBP6 SUGCT SUPT3H SUPT6H SYCE2 SYNCRIP SYNGAP1 SYPL2 SZRD1 TAC1 TAF4 TAF4B TAF5 TANC1 TANC2 TAOK3 TARBP2 TAS1R2 TASP1 TBC1D19 TBC1D5 TBCA TBR1 TBX15 TBX18 TBX2 TBX3 TCERG1 TCF19 TCF4 TCF7 TCF7L2 TEAD1 TENM2 TENM4 TENT4A TENT5A TET1 TEX10 TEX264 TFAP2A TFAP2B TFAP2C TFAP2D TFAP4 TFEC TGM3 THRA THRB THSD4 THTPA TIAL1 TIFAB TJP1 TLCD4-RWDD3 TLE1 TLE3 TLE4 TLL1 TLN2 TLX3 TMC1 TMC3 TMCC1 TMCO5A TMEM114 TMEM121B TMEM145 TMEM161B TMEM174 TMEM178B TMEM182 TMEM183A TMEM196 TMEM198 TMEM260 TMEM263 TMEM266 TMEM33 TMEM38B TMEM63B TMT1B TNIK TNKS TNP1 TNRC6A TNRC6B TNRC6C TOB1 TOMM40L TOX TOX2 TOX3 TP53BP1 TP63 TPBGL TPM1 TRA2B TRABD2B TRAF1 TRAPPC14 TRIM15 TRIM56 TRIM71 TRIM8 TRIM9 TRIO TRIP12 TRPM3 TRPS1 TRUB1 TSC22D2 TSHZ1 TSHZ2 TSHZ3 TSLIG3A TSPAN17 TSPAN31 TSPAN4 TSPAN9 TSPYL2 TSSK3 TTBK1 TTBK2 TTC34 TTN TULP1 TUT4 TWIST1 TWIST2 TXNDC16 U2AF1 UACA UBA7 UBAP2L UBE2E1 UBE2G1 UBE2Q1 UBE2Z UBE3A UBE4A UBR2 UBR4 UBR5 UBR7 UNC119 UNC5C UNC5D UNC79 UNCX UNK UPF2 URI1 USB1 USF2 USF3 USH2A USP2 USP28 USP34 USP37 USP38 USP4 USP46 USP5 USP54 USP7 USP9X UTP11 UVSSA VAX1 VCL VCP VGF VGLL3 VMP1 VPS13B VPS13C VPS18 VPS52 VRK1 VRK2 VSIG8 VSX2 VTI1A VWC2 VWC2L WAC WAPL WASF2 WASF3 WDFY3 WDR20 WDR26 WDR33 WDR7 WDTC1 WNK1 WNK2 WNT1 WNT4 WNT6 WNT8B WWC2 WWOX WWP2 XBP1 XKR6 XPO1 XPO4 XPO7 XYLT1 YLPM1 YPEL2 YTHDC1 YWHAQ ZBTB1 ZBTB16 ZBTB18 ZBTB20 ZBTB37 ZBTB39 ZBTB43 ZBTB44 ZBTB47 ZBTB7B ZBTB8A ZC3H14 ZC3H3 ZC3H6 ZCCHC7 ZDHHC14 ZDHHC17 ZDHHC21 ZEB2 ZFHX3 ZFHX4 ZFP36L1 ZFPM2 ZFR ZFTRAF1 ZHX2 ZIC1 ZIC2 ZIC4 ZIC5 ZMIZ1 ZMYM2 ZMYM4 ZMYND8 ZNF106 ZNF200 ZNF219 ZNF281 ZNF326 ZNF335 ZNF365 ZNF384 ZNF407 ZNF423 ZNF462 ZNF503 ZNF507 ZNF513 ZNF521 ZNF536 ZNF549 ZNF589 ZNF608 ZNF618 ZNF629 ZNF655 ZNF687 ZNF703 ZNF771 ZNF787 ZNF821 ZNF827 ZNRF4 ZRANB1 ZSWIM5 ZSWIM6 ZSWIM8 ZZZ3

Column: 11357_2023_878_MOESM2_ESM.xlsx-Table_S8_sex_top_5_FDR_FperM-Hg19_SYMBOL
Caption: data from n = 2398 tissue samples from 37 different primate species (Supplementary Table **S1**)  Supplementary file2 (XLSX 7485 KB)
Genes (181): AFF2 ALG13 AMMECR1 AMOT ARHGAP36 ARHGAP6 ARHGEF6 ARHGEF9 ARX ASB11 ATP11C ATP2B3 BCLAF3 BCOR BCORL1 BMX BRWD3 BTK CASK CDKL5 CDYL CLCN5 CNKSR2 COL4A5 CSTF2 CUL4B DACH2 DCX DDX3X DLG3 DMD DRP2 EDA EFNB1 ELK1 ENOX2 FAM199X FAM217A FGD1 FGF13 FGF16 FHL1 FMR1 FOXO4 FOXP3 FRMD7 FRMPD4 GABRA3 GABRE GJB1 GK GLRA2 GPC3 GPC4 GPM6B GPR101 GPR50 GRIA2 GRIA3 GRPR HCFC1 HDAC8 HDX HS6ST2 HTR2C HUWE1 IGSF1 IL1RAPL1 IL1RAPL2 INTS6L IQSEC2 IRAK1 ITGB1BP2 JADE3 KCND1 KDM5C KDM5D KDM6A KIF4A KLHL13 KLHL15 LAMP2 LPAR4 MAGED2 MAMLD1 MECP2 MED12 MED14 MID1 MID1IP1 MID2 MMGT1 MORC4 MOSPD1 MSL3 MTM1 MYCL NAA10 NALF2 NDP NHS NHSL2 NLGN3 NONO NR0B1 OPHN1 PABIR2 PAK3 PCDH19 PCYT1B PDZD4 PHEX PHF6 PHF8 PJA1 PLAC1 POLA1 PORCN POU3F2 POU3F4 PPP1R3F PRPS1 PTCHD1 RAB39B RAB9B RAI2 RAP2C RBBP7 RBM10 RBM39 RBM41 RBMX REPS2 RPS6KA3 RRAGB RRAS SAT1 SH3KBP1 SHROOM2 SHROOM4 SLC16A2 SLC25A14 SLC6A8 SLC9A6 SLITRK4 SMARCA1 SMC1A SOX3 STAG2 STARD8 SYN1 SYTL4 TAB3 TBC1D8B TBL1X TCEAL8 TFE3 THOC2 TMEM164 TMEM35A TRPC5 TSC22D3 TSPAN7 TSPYL2 UHRF2 USP27X USP9X UTP14A UXT WDR13 WNK3 XKRX ZC3H10 ZC3H12B ZDHHC15 ZDHHC9 ZIC3 ZNF157 ZNF185 ZNF711 ZXDC

Column: 11357_2023_878_MOESM2_ESM.xlsx-Table_S10_Female-predictor-SYMBOL
Caption: data from n = 2398 tissue samples from 37 different primate species (Supplementary Table **S1**)  Supplementary file2 (XLSX 7485 KB)
Genes (43): AFF2 AMMECR1 ARX BCOR BRWD3 CASK CLCN5 CNKSR2 CUL4B DLG3 EDA FGF13 FHL1 GRIA3 HDX HS6ST2 HUWE1 IL1RAPL1 IRAK1 JADE3 KCND1 KDM5D MED12 MORC4 MSL3 NALF2 NHS PHF6 PTCHD1 RAI2 RAP2C RBMX SLC25A14 SLC9A6 STAG2 TCEAL8 THOC2 TSC22D3 TSPAN7 USP27X UTP14A ZDHHC15 ZIC3
